Paper: PMC4503302
Gene lists read by software from the paper's tables and supplementary files (Rummagene). Names were converted to human gene symbols, whatever the organism studied; row order is not kept.

Column: pone.0131797.s001.docx-1-Gene
Caption: Caucasian ethnicity with severe lipoatrophy, pulmonary hypertension, and a progeroid appearance (Fig A in **S1 File**)  Supplementary information. (Fig A). A picture of the proband (Fig B). Cav1 RNA transcript analysis. Sanger sequencing of PCR products using transcript specific primers. The affected child expresses both WT and MT Cav1 (Table A). Significantly dysregulated pathways in the patient compared to controls (Source: RNA extracted from whole blood) (Table B). Significantly dysregulated genes in the patient compared to controls (source: RNA extracted from whole blood).(DOCX)  Click here for additional data file
Genes (101): PRKACA TNFRSF1A PLAA PTPRF STRN GRK2 RCVRN PTEN PTPN11 S1PR1 CAV2 FAS RHOC STRN4 CSNK2A1 ITPR3 PTPA UBC BMPR2 GRK5 TNS2 FLNA SNCA BMX PDGFRB VDAC1 CD44 MMP14 NOS3 PPP1CA PTPN1 F2R ABCB1 CSK CSNK2A2 RHOA SMAD2 PPP2CA SCP2 LRP1 TOLLIP CAVIN1 NTRK1 TSC2 PPP2R1B APP VCP ESR1 MCL1 TNF AQP3 KCNMA1 IGFBP3 BTK TRAF6 MAPK1 DAG1 HRAS LRP6 PPP2R1A AXIN1 UBXN6 ACIN1 FLOT1 PLD1 ILK KCNA3 INSR MLC1 SQSTM1 PDIA3 PTPN6 AKAP1 HSP90AA1 TRAF2 PRNP CD40 NEU3 BSG BST1 BID ERBB2 RAC1 BMPR1A PLD2 PROCR DNM1 FYN NF1 CXCR4 PTCH1 ITCH FLOT2 MAPK3 GNAI2 IRS1 IRAK1 SRC TNFRSF1B TGFBR1 PTGS2
